Source: Rummagene, which extracts columns of genes from supplementary tables. Genes are given as human symbols even where the study used another organism, and not in the table's order.

Genes (13): ARG1, ATF3, ATF4, CD274, CD4, CD8A, CXCL10, GAPDH, IL6, MYC, NOS2, TNF, TREM2
Column: 41388_2023_2706_MOESM1_ESM.docx-2-Table_S3_Mouse_qRT-PCR_Primers_used_in_this_study
Caption: homozygous for the 4EKI or BID KO alleles. Mouse strains are listed in Table **S1**  Supplemental text and tables

Paper: PMC10256613
